Paper: PMC13629752 (part 2 of 2)
Source: Rummagene, which extracts columns of genes from supplementary tables. Genes are given as human symbols even where the study used another organism, and not in the table's order.

Column: cd-25-1171_supplementary_table_s1_suppst1.xlsx-Table_S1F-Unnamed_1
Genes (2120): ABCA7, ABCA8, ABCB10, ABCB4, ABCC6, ABCD3, ABCG5, ABHD10, ABHD11, ABRAXAS2, ABTB3, ACE, ACHE, ACIN1, ACLY, ACOT8, ACOT9, ACOX1, ACTB, ACTG1, ACTG2, ACTL10, ACTL7B, ACTN2, ACTR5, ACTR6, ACTRT3, ACVR1B, ACVR2B, ACVRL1, ADAD2, ADAMTS12, ADAMTSL2, ADAMTSL3, ADAT1, ADCK2, ADD3, ADGRE1, ADGRE2, ADGRF4, ADGRG1, ADGRL2, ADGRL3, ADGRV1, ADK, ADM2, ADPRHL1, ADTRP, AFAP1, AFMID, AGFG1, AGMAT, AGMO, AGTR2, AGXT, AIF1L, AIM2, AIRIM, AJAP1, AKAP10, AKAP13, AKAP8L, AKR7A3, ALDH18A1, ALDH1L2, ALDH2, ALDH3A2, ALDH4A1, ALG1, ALK, ALPK1, ALX4, AMACR, AMDHD1, AMER3, AMOTL2, AMZ1, ANAPC15, ANAPC4, ANGPTL2, ANKDD1A, ANKIB1, ANKLE1, ANKRD10, ANKRD11, ANKRD27, ANKRD28, ANKRD34A, ANKRD39, ANKRD40, ANKRD45, ANKRD53, ANKRD6, ANKRD65, ANKS6, ANLN, ANTKMT, AOC3, AP1AR, AP1G2, AP2A1, AP2B1, AP2S1, AP3B1, AP5B1, AP5Z1, APCDD1, APCS, APEH, APEX2, APOBEC3D, APOC1, APOL2, APOL5, AQP4, AQP5, AQP6, AQP8, ARB2A, ARFGAP1, ARFGAP3, ARGLU1, ARHGAP1, ARHGAP18, ARHGAP21, ARHGAP24, ARHGAP25, ARHGAP9, ARHGEF1, ARHGEF10, ARHGEF10L, ARHGEF15, ARID2, ARID4A, ARL8B, ARMCX1, ARMCX5, ARSF, ART5, ASAP1, ASB9, ASCL5, ASNSD1, ATAD3A, ATCAY, ATF6B, ATF7, ATF7-NPFF, ATG13, ATG2A, ATG4A, ATG4C, ATMIN, ATP11A, ATP12A, ATP1A1, ATP2C1, ATP5F1E, ATP6AP1, ATP6AP2, ATP6V0C, ATP6V0D1, ATP6V1A, ATP6V1B2, ATP6V1E1, ATP6V1H, ATP8B2, ATP8B3, ATR, ATRNL1, ATRX, ATXN1L, ATXN2L, AURKA, AURKAIP1, AVPR1B, B2M, B4GALNT1, B4GALNT2, B4GALT6, B4GAT1, BACC1, BACE1, BAG4, BAP1, BCAP29, BCAR1, BCAS2, BCDIN3D, BCL11B, BCL7C, BCR, BECN1, BEST2, BHLHE22, BIRC3, BIRC6, BMPER, BNIP1, BOD1, BPTF, BRD1, BRD2, BRF1, BRK1, BRSK2, BSN, BSPRY, BST2, BTAF1, BTBD17, BTD, BTF3, BTG2, BTN3A1, BUB1B-PAK6, BYSL, BZW2, C10orf88, C12orf75, C15orf61, C16orf89, C17orf58, C18orf63, C19orf67, C1D, C1QTNF12, C1QTNF4, C1QTNF5, C1orf146, C1orf35, C22orf15, C22orf39, C2orf78, C3orf38, C5orf58, C6, C9orf43, CA7, CAAP1, CACUL1, CAMSAP1, CAMSAP2, CAMTA1, CAP1, CAPNS2, CARD19, CARS1, CASP1, CASP7, CASR, CBFB, CBLN1, CCAR1, CCDC106, CCDC124, CCDC136, CCDC171, CCDC22, CCDC27, CCDC39, CCDC51, CCDC6, CCDC71L, CCDC74A, CCDC78, CCDC83, CCDC87, CCDC92, CCDC93, CCL1, CCL25, CCNB2, CCNC, CCNDBP1, CCNF, CCNK, CCNO, CCNT1, CCPG1, CCSAP, CCT8L2, CD200R1L, CD28, CD2AP, CD2BP2, CD40LG, CD46, CD68, CD70, CDAN1, CDC26, CDC40, CDCA3, CDCA8, CDH1, CDH5, CDH8, CDHR2, CDIN1, CDIPT, CDK12, CDK15, CDK2AP2, CDK4, CDK5, CDK5RAP2, CDK8, CDKN2AIP, CDKN3, CDR2, CDX1, CEACAM5, CELA2A, CEND1, CENPE, CENPN, CENPP, CEP128, CEP41, CEP85L, CERS5, CES1, CES4A, CFAP100, CFAP46, CFAP69, CFAP77, CFAP97D1, CFB, CFDP1, CFTR, CGRRF1, CHD7, CHD9, CHFR, CHMP3, CHMP5, CHORDC1, CHP2, CHPT1, CHRDL2, CHRM2, CHRNB2, CHST11, CHST14, CHST15, CHST3, CHTOP, CIMAP2, CISH, CIT, CKAP4, CKB, CKS1B, CLCA2, CLCC1, CLCN6, CLDN14, CLEC14A, CLEC18B, CLEC4C, CLEC5A, CLMB, CLMN, CMTM3, CMTM6, CMTR1, CMTR2, CNBP, CNDP1, CNNM4, CNOT12, CNOT9, CNR2, COA3, COA6, COL2A1, COL4A1, COL9A1, COLEC12, COLGALT2, COMMD4, COMP, COP1, COPS2, COPS4, COPS5, COPS7B, COQ2, COQ6, COQ7, COX18, COX19, COX20, COX7A1, COX8C, CPA1, CPB2, CPED1, CPLANE1, CPNE4, CPNE7, CPQ, CPSF1, CPSF4, CRAT, CRB2, CRCP, CREB5, CREBBP, CRIPT, CRISP1, CRLF3, CRNKL1, CRTAM, CRYGS, CS, CSAG1, CSF1, CSF3, CSGALNACT2, CSRP2, CSRP3, CST11, CSTB, CSTF1, CTDSPL2, CTLA4, CTR9, CTSE, CTSS, CTXN1, CUEDC1, CUEDC2, CUL3, CUL4B, CXXC1, CXXC4, CYB561D2, CYLC1, CYP1B1, CYP2D6, CYP3A5, CYRIA, CYS1, CYSRT1, CYTH3, DAB2, DAP3, DAPK1, DAZAP1, DBF4, DCAF15, DCAF8L2, DCD, DCHS2, DCLRE1A, DCTN3, DCTN4, DDA1, DDX25, DDX39A, DDX39B, DDX43, DDX5, DDX6, DEFA6, DESI2, DET1, DGAT2, DGKE, DHCR24, DHRS13, DHRS7C, DHX16, DHX29, DHX9, DIPK1A, DIPK1C, DIPK2B, DLG1, DLGAP5, DLST, DLX4, DMRTC2, DNAAF3, DNAI2, DNAJA1, DNAJC1, DNAJC12, DNAJC22, DNAJC24, DNAL1, DNM2, DNMT1, DNTTIP1, DPH2, DPH7, DPP10, DPP7, DPP8, DPY19L1, DR1, DRC5, DRD3, DSCC1, DTHD1, DTL, DTYMK, DUOX1, DUS4L-BCAP29, DUSP18, DYNAP, DYNC2LI1, DYNLL2, DYNLRB1, DYNLT1, EAF1, EAF2, EBF2, EBF4, EBI3, EBLN2, ECE1, EDN3, EEA1, EEF1AKMT3, EEF1AKMT4, EEF1AKMT4-ECE2, EFCAB6, EFEMP2, EGFLAM, EGR4, EHMT1, EID3, EIF1, EIF1AD, EIF2AK1, EIF2AK2, EIF2AK3, EIF2B2, EIF2D, EIF2S3, EIF3A, EIF3E, EIF3I, EIF4A3, EIF4E2, EIF4E3, EIF4H, ELMO2, ELOF1, ELP1, ELP4, EMC1, EMC7, EME1, EML2, EML6, ENO1, ENPEP, ENSA, ENTPD5, ENTPD6, EP300, EPC1, EPHA6, EPHX3, EPN3, EPS8L1, EPS8L3, ERBB4, ERH, ERI1, ERMARD, ESF1, ESPL1, ESRP2, ESRRA, ESX1, ETNPPL, ETS1, ETV2, EVPLL, EXOSC10, EXOSC2, EXOSC5, EXOSC8, EYA2, FABP4, FAM111A, FAM120A, FAM124B, FAM133B, FAM13C, FAM171B, FAM174A, FAM3C, FAM43B, FAM76B, FANCC, FANCG, FAR2, FASTKD5, FAT1, FBL, FBLIM1, FBXL18, FBXL19, FBXL5, FBXL7, FBXO16, FBXO28, FBXO32, FBXO40, FBXO8, FBXW10B, FBXW9, FCGR1A, FCGR2B, FCGR2C, FDCSP, FDPS, FETUB, FFAR4, FGF18, FGF19, FGFR3, FGFR4, FH, FHIP1A, FHOD1, FIBCD1, FIBP, FIGNL1, FIS1, FKBP10, FKBP2, FKRP, FLII, FLRT3, FLT3LG, FMN1, FN3KRP, FNBP4, FNTB, FOCAD, FOLR3, FOXA1, FOXP1, FOXP3, FPGT-TNNI3K, FRG1, FRMPD4, FRY, FRYL, FSCN3, FSIP2, FTH1, FTSJ3, FUS, FUT1, FUT3, FZD2, FZD4, GAB4, GABBR1, GABBR2, GABRB2, GAGE12J, GALNT16, GALNT6, GALNTL5, GALP, GALR1, GALT, GARIN4, GATA5, GBF1, GCG, GDE1, GEMIN5, GEMIN8, GET4, GFM1, GFUS, GGA2, GGA3, GGPS1, GGT1, GID4, GIGYF2, GINS3, GIP, GIPC3, GIPR, GJA4, GLYAT, GLYATL1, GM2A, GMNN, GMPR, GNG8, GNPTAB, GNRHR, GON4L, GOT1L1, GPAA1, GPATCH1, GPATCH4, GPC1, GPR137C, GPR15, GPR173, GPR25, GPR75-ASB3, GPS2, GPX1, GRAP, GRAPL, GRB2, GRIN3B, GRK7, GSPT1, GSTM2, GSTM5, GTF2E2, GTF2H2, GTF2H5, GTF3C1, GTF3C3, GUCA2A, GUCY2D, GUSB, GYG2, GYS2, GZMM, H1-1, H1-2, H1-5, H1-8, H2AC15, H2AC7, H2AJ, H2BC26, H3-7, H3C13, H3C14, H3C15, H4C11, H4C12, H4C7, HAAO, HABP4, HAPSTR1, HARS1, HARS2, HAT1, HAUS4, HAVCR2, HCLS1, HCN2, HDDC3, HEBP2, HEPACAM2, HERC2, HERC6, HERPUD1, HES7, HEXB, HEXD, HFM1, HGFAC, HGS, HHIPL1, HIBCH, HIC1, HID1, HINT2, HIRA, HK3, HLA-DMA, HMG20A, HMGB1, HMGCR, HMGN1, HMSD, HMX1, HNRNPA2B1, HNRNPCL1, HNRNPD, HOXB1, HOXB4, HOXD8, HP1BP3, HPS1, HPS4, HPS5, HRAS, HS2ST1, HS6ST2, HSBP1, HSD11B1L, HSD3B7, HSDL1, HSF1, HSF2, HSF4, HSP90B1, HSPA2, HSPA4L, HSPA6, HSPB3, HTATIP2, HTR2C, HUS1B, HYKK, IARS1, ICMT, ID3, IDI1, IDUA, IFNB1, IFNL3, IFT122, IFT54, IFT81, IGDCC4, IGF1R, IGF2BP1, IGFBP2, IGFL1, IGLON5, IGSF21, IK, IKBKE, IL13RA1, IL17B, IL17RD, IL17RE, IL18, IL18BP, IL18RAP, IL1RN, IL34, IL3RA, IL6ST, IL9R, IMP3, IMP4, INAVA, INF2, INO80C, INPP1, INSC, INTS14, INTS2, INTS4, INTS8, IQCH, IQCJ-SCHIP1, IRAK1, IREB2, IRF2BP2, IRS4, ISCA1, ISCA2, ISCU, ISG20L2, ISLR2, ITGAV, ITGB1, ITGB8, ITPK1, ITPKB, ITPRID2, ITPRIPL1, IZUMO4, JADE1, JADE2, JADE3, JAKMIP2, JMJD6, KANK3, KANSL1, KAT2A, KAT5, KAT7, KBTBD12, KBTBD6, KCMF1, KCND2, KCNE5, KCNF1, KCNG1, KCNH1, KCNH3, KCNIP2, KCNK15, KCNK6, KCNQ1, KCNRG, KCNS1, KCNT1, KCTD10, KCTD5, KCTD8, KDF1, KDM4C, KDM5C, KEAP1, KHDRBS3, KHNYN, KIAA1217, KIF18B, KIF1A, KIRREL1, KLC3, KLF2, KLHDC2, KLHDC7A, KLHL23, KLK15, KMT2D, KMT2E, KNSTRN, KNTC1, KPTN, KRABD1, KRABD5, KRT35, KRT40, KRT76, KRTAP1-3, KRTAP10-1, KRTAP10-2, KRTAP12-4, KRTAP26-1, KRTAP9-4, KRTAP9-7, KRTCAP3, KSR1, KYAT1, L3HYPDH, L3MBTL1, L3MBTL3, LAMA1, LAMA3, LAMTOR3, LARP7, LAS1L, LCE4A, LCMT1, LCN6, LCP1, LDLR, LEF1, LENG8, LGALS9B, LGR6, LHFPL4, LIN7A, LIN7C, LINGO4, LMNA, LMNB1, LMNTD2, LOC102724197, LOC102724428, LOC102724594, LONP2, LONRF3, LPA, LRFN2, LRP1, LRP11, LRR1, LRRC18, LRRC19, LRRC32, LRRC75A, LRRC8A, LRRFIP1, LRRFIP2, LRRIQ4, LRRK1, LRRK2, LSM14A, LSM14B, LSM3, LSM5, LSS, LST1, LTV1, LUC7L, LUC7L3, LYRM1, LYSET, MAB21L1, MACROD1, MAD2L2, MAGEB16, MAGEB17, MAL, MALL, MALSU1, MALT1, MAP10, MAP1LC3A, MAP2K3, MAP3K4, MAP7, MAPK1, MAPK13, MAPK14, MAPK15, MAPKAPK2, MAPKAPK5, MAPRE3, MARCHF11, MARCKS, MARF1, MATR3, MAU2, MBNL3, MBTD1, MC5R, MCAT, MCCC1, MCCC2, MCFD2, MCL1, MCM3, MCM6, MCM7, MCMDC2, MCTP1, MCTS1, MDFI, MED1, MED12, MED13, MED13L, MED14, MED15, MED17, MED23, MED24, MED25, MED26, MED4, MED7, MED8, MEGF6, MEN1, METRNL, MFN2, MGAT1, MIA, MIB2, MICB, MID2, MIS18BP1, MIXL1, MKI67, MKRN1, MLKL, MLLT11, MMP21, MMP24, MNAT1, MOCS1, MPHOSPH10, MPI, MRGBP, MRGPRX3, MRM1, MRM2, MRM3, MRNIP, MROH6, MRPL14, MRPL15, MRPL23, MRPL27, MRPL32, MRPL35, MRPL39, MRPL44, MRPL47, MRPL52, MRPL9, MRPS16, MRPS18B, MRPS28, MRPS35, MRPS7, MSANTD2, MSC, MSGN1, MSL2, MSL3, MSN, MSR1, MT1E, MT4, MTA3, MTERF4, MTG2, MTMR7, MTMR9, MTO1, MTREX, MTX1, MUC6, MUS81, MVB12B, MXD1, MYBL2, MYCN, MYCT1, MYH14, MYH9, MYL2, MYL6, MYL6B, MYLK2, MYO18B, MYO1A, MYOM3, MYT1, NAA10, NAA30, NAAA, NAALADL1, NALF1, NAPG, NAPRT, NBPF11, NCAPG, NCF1, NCF2, NCOA1, NCS1, NDE1, NDUFA11, NDUFB10, NDUFB11, NDUFB2, NDUFB3, NDUFB7, NDUFS6, NECAP2, NEFM, NEK10, NELFCD, NELFE, NEMF, NEMP2, NETO2, NEU2, NF1, NF2, NFE2L1, NFE2L3, NFKB2, NGB, NHLH1, NHLRC2, NIF3L1, NIP7, NIPBL, NKAP, NKAPD1, NKIRAS1, NKRF, NKX2-1, NKX2-3, NKX2-8, NLE1, NMRAL1, NOL10, NOLC1, NOM1, NOMO3, NONO, NOP10, NOP2, NOP58, NOTCH2NLB, NOVA2, NPAS4, NPIPA7, NPIPA8, NPIPB2, NPLOC4, NPM2, NPPB, NPTX2, NPW, NRBF2, NRROS, NSG2, NSL1, NSUN3, NT5DC3, NT5M, NTN3, NTN5, NTSR1, NUDCD1, NUDT4, NUDT4B, NUDT8, NUMB, NUP107, NUP153, NUPR2, OAZ2, OC90, OCIAD1, OCLN, ODAD3, OGA, OGFOD2, OGT, OLA1, OOEP, OR10P1, OR1L1, OR2M2, OR4D10, OR4K1, OR52B4, OR52R1, OR5F1, OR5J2, OR5M9, OR5T1, OR6C2, OR6K2, OR6K3, OR7G2, OR8J1, OR8U3, OR9Q1, ORC3, OSR1, OTOP2, OVOL1, OVOL2, OXLD1, OXSM, P2RX2, P2RX3, P2RY11, P2RY6, P3H2, P3R3URF-PIK3R3, PABPN1L, PAIP2, PAK6, PALM, PAM16, PAN2, PAPSS2, PAQR9, PARP3, PARP6, PATE3, PATL2, PAX5, PAX7, PAXBP1, PAXIP1, PBRM1, PBX4, PCBP2, PCDH1, PCDHB14, PCF11, PCGF1, PCIF1, PCM1, PCSK9, PCYT1A, PDCD10, PDCD2L, PDCD4, PDCD6IP, PDE3A, PDE7B, PDHX, PDIA6, PDILT, PDSS2, PDX1, PDZD8, PELO, PEMT, PGAP3, PGBD3, PGK1, PGP, PHETA2, PHF20, PHF23, PHOSPHO2-KLHL23, PHOX2B, PIAS2, PIERCE2, PIGX, PIK3CA, PIK3R3, PIM1, PIM3, PIN1, PIP4K2A, PISD, PITPNA, PITPNB, PITPNM1, PKDREJ, PKN1, PKNOX1, PLA1A, PLA2G12A, PLA2G2F, PLAA, PLBD1, PLCB2, PLCG1, PLD4, PLEKHG3, PLEKHG4, PLEKHM3, PLOD1, PM20D2, PNISR, PNLIPRP3, PNMA6A, PNRC2, PODN, POFUT1, POGZ, POLDIP3, POLH, POLI, POLR1A, POLR1G, POLR2E, POLR2F, POLR3A, POTED, PPAN-P2RY11, PPARG, PPARGC1B, PPFIA1, PPFIA4, PPIE, PPIF, PPIH, PPIL1, PPM1A, PPM1D, PPP1CB, PPP1R11, PPP1R12A, PPP1R37, PPP1R3E, PPP1R3G, PPP2R3C, PPP4R3A, PPP4R3B, PPP6R1, PPP6R3, PRAG1, PRAMEF10, PRAMEF17, PRAMEF33, PRCD, PRDM10, PRDM12, PRDM7, PRDM8, PRDX6, PRELID1, PRICKLE2, PRKAR1A, PRKAR2A, PRKD3, PRMT2, PRMT3, PRMT7, PRODH2, PROK2, PROM2, PRPF19, PRPF38B, PRPF4, PRPF40A, PRPH, PRR35, PRR5L, PRR7, PRRT1, PRSS1, PRSS23, PRSS27, PRSS53, PRTN3, PRUNE1, PSD, PSG9, PSMA1, PSMA4, PSMA8, PSMB2, PSMC5, PSMG2, PSTPIP1, PTCHD1, PTGDR, PTGER3, PTGES3, PTGES3L, PTGFRN, PTGIS, PTK2, PTK6, PTPA, PTPN12, PTPRA, PTPRC, PTPRD, PTRH2, PURB, PUS1, PUS7, PVALB, PWWP3A, PYCR1, PYGO2, QRICH1, QRSL1, RAB33B, RAB3GAP2, RAB3IP, RAB40B, RAB5A, RABEPK, RABIF, RACGAP1, RAD1, RAD17, RAI1, RAI2, RAMACL, RAMP3, RANGAP1, RARS2, RASGRP3, RASIP1, RAVER2, RBAK-RBAKDN, RBBP8, RBCK1, RBM10, RBM12, RBM15, RBM17, RBM22, RBM28, RBM34, RBM39, RBM4, RBM4B, RBM5, RBM8A, RBP3, RBPJ, RBSN, RC3H1, RCE1, RCN1, RER1, RERG, RESF1, RFC1, RGCC, RGL2, RGPD1, RGPD2, RGPD4, RGS11, RHBDD2, RHD, RIN1, RING1, RLN3, RNASE2, RNASE7, RND1, RND2, RNF103-CHMP3, RNF113B, RNF114, RNF115, RNF126, RNF14, RNF19B, RNF212, RNF222, RNF24, RNF38, RNF7, RNH1, RNMT, ROM1, RP9, RPA3, RPAP2, RPH3A, RPL12, RPL13, RPL13A, RPL28, RPL3, RPL30, RPL35, RPL35A, RPL8, RPL9, RPLP0, RPLP1, RPLP2, RPRD1A, RPRD1B, RPRML, RPS17, RPS21, RPS27, RPS9, RPSA2, RPTOR, RPUSD1, RPUSD3, RRAD, RRAGA, RRM2, RRN3, RSL24D1, RTL1, RUNDC3B, RUNX1T1, RUNX2, RUSC1, RUVBL2, RWDD2B, RYR2, S100A12, S100A14, S100A6, S100A7, SACK1E, SACK1G, SACM1L, SAMD5, SAMD9, SAP30, SAP30L, SART1, SART3, SASH3, SAT1, SBF1, SBK2, SBNO1, SCAF4, SCAI, SCAP, SCEL, SCFD1, SCMH1, SCNM1, SCRG1, SCRIB, SCRN1, SCRN2, SCTR, SCX, SCYL3, SDC2, SDF2L1, SDHAF2, SDHAF3, SDHAF4, SDHB, SDR42E1, SEC61A2, SEC61B, SEL1L, SELE, SELENOH, SELENON, SEMA6A, SENP8, SEPHS2, SEPTIN1, SEPTIN9, SERBP1, SERF2, SERPINA10, SERPINE1, SERPING1, SETD1A, SETD5, SETD9, SETDB1, SFI1, SGCA, SGF29, SGSH, SH3GL3, SH3PXD2A, SHD, SHE, SHISA7, SIAH1, SIGMAR1, SIK1, SIM1, SIPA1, SIRT1, SIRT7, SIX4, SKA2, SKA3, SKAP1, SKIDA1, SKP2, SLAMF9, SLC11A1, SLC13A5, SLC16A1, SLC17A6, SLC18A3, SLC19A3, SLC20A1, SLC22A4, SLC22A8, SLC25A24, SLC25A28, SLC25A39, SLC25A41, SLC25A47, SLC26A1, SLC26A11, SLC29A2, SLC2A4, SLC2A5, SLC30A5, SLC35A1, SLC35G2, SLC35G6, SLC36A3, SLC38A2, SLC38A7, SLC39A10, SLC39A7, SLC41A1, SLC46A2, SLC4A1, SLC4A4, SLC61A1, SLC68A1, SLC71A1, SLC71A2, SLC75A1, SLC7A14, SLC8A2, SLCO2B1, SLIT3, SLTM, SLU7, SMARCAL1, SMC1B, SMC4, SMC6, SMCO4, SMIM11, SMN1, SMN2, SMOC1, SMPD3, SMPD4, SMTNL2, SMYD2, SNAP29, SNAPC4, SNRNP27, SNRPA, SNRPF, SOCS3, SOX11, SOX9, SP1, SP6, SPANXN2, SPAST, SPATA21, SPATA31A7, SPATA31C1, SPATA31H1, SPATA33, SPEN, SPINK14, SPINK9, SPMIP8, SPNS2, SPOCD1, SPOCK2, SPRED2, SPRTN, SPRYD7, SPSB2, SPTAN1, SPTBN2, SPTBN4, SRA1, SRBD1, SRD5A3, SREBF1, SREK1, SRI, SRP54, SRP68, SRPK1, SRPK3, SRSF10, SRSF5, SS18L1, SS18L2, SSC4D, SSPN, SSUH2, ST13, ST18, ST6GALNAC2, ST6GALNAC6, ST8SIA1, ST8SIA5, STAC3, STAT1, STAT3, STAT4, STK11, STK24, STK40, STMN3, STOX1, STX10, STYXL1, SUB1, SUN3, SUPT20H, SUPT5H, SUPT6H, SUZ12, SWSAP1, SYNGR1, SYNGR4, SYNJ2BP, SYNJ2BP-COX16, SYT11, SYT2, SYT5, TAC3, TACR1, TADA2B, TADA3, TAF1, TAF10, TAF11, TAF12, TAF3, TAF5L, TAF6, TAF7, TAF9, TAFA2, TANGO6, TAOK1, TAOK3, TARS2, TAS2R39, TASP1, TBC1D16, TBC1D24, TBL1XR1, TBP, TBX15, TBX20, TBX21, TBX6, TCAF1, TCEA1, TCEAL4, TCF20, TCF7L1, TCFL5, TDRD12, TEDC2, TEKT4, TEX13B, TEX35, TF, TFAP2B, TFB1M, TFCP2, TFPI, TFPI2, TGFBR3L, THEM6, THOC1, THOC2, THOC3, THOC7, TICRR, TIGD2, TIMCC, TIMM10, TIMM21, TIMMDC1, TIMP3, TKT, TLE6, TM2D2, TM2D3, TM7SF2, TM7SF3, TM9SF3, TMC6, TMCO4, TMCO5A, TMCO6, TMEFF2, TMEM117, TMEM128, TMEM129, TMEM132D, TMEM144, TMEM154, TMEM164, TMEM168, TMEM169, TMEM170B, TMEM171, TMEM178A, TMEM178B, TMEM184B, TMEM213, TMEM222, TMEM223, TMEM235, TMEM236, TMEM239, TMEM247, TMEM256, TMEM259, TMEM39B, TMEM42, TMEM53, TMEM64, TMEM79, TMEM88, TMEM94, TMOD4, TMSB10, TNFAIP8L2-SCNM1, TNFRSF10B, TNFRSF13B, TNFRSF13C, TNFRSF21, TNRC6C, TOGARAM1, TOMM22, TOP2A, TOP2B, TOPORS, TOX4, TP53I13, TP53I3, TP53RK, TP73, TPD52, TPPP3, TPR, TPTE2, TPX2, TRAF2, TRAF5, TRAPPC14, TRIB1, TRIM16, TRIM23, TRIM35, TRIM40, TRIM48, TRIM54, TRIML1, TRIP12, TRIR, TRIT1, TRMO, TRMT2B, TRPV5, TRRAP, TRUB2, TSACC, TSHZ3, TSPAN14, TSPAN17, TSPAN19, TSPAN31, TSPEAR, TSPYL2, TSPYL5, TSTD1, TTBK1, TTC23L, TTC3, TTC38, TTF2, TTI1, TTK, TTLL1, TUBB3, TUBB4A, TUBG1, TULP2, TUSC2, TXNDC17, TXNDC8, TYMS, U2AF1, U2AF1L4, UBA7, UBB, UBE2C, UBE2D3, UBE2H, UBE2J2, UBE2L3, UBE2R2, UBE2S, UBE4B, UBFD1, UBR2, UBR3, UBR4, UBTF, UFD1, UFM1, UIMC1, ULBP3, UMODL1, UMPS, UPF1, UPK2, UPK3B, UPP1, UQCC2, UQCRC2, URB2, URGCP, UROD, USF1, USP22, USP25, USP34, USP35, USP36, USP42, USP49, USP5, USPL1, UTP15, UXS1, VARS1, VDAC2, VGLL2, VMA12, VPREB3, VPS25, VPS33A, VPS37B, VPS41, VPS51, VSX2, VTA1, WARS1, WASF2, WBP2, WDR1, WDR26, WDR3, WDR33, WDR35, WDR43, WDR45B, WDR5, WDR75, WDR76, WDR81, WDR83, WDTC1, WFDC12, WFDC8, WIF1, WTAP, XKR9, XPC, XRCC4, XRCC6, XYLT2, YEATS2, YPEL2, YWHAE, ZBED1, ZBED11, ZBED4, ZBTB2, ZBTB20, ZBTB3, ZBTB39, ZBTB5, ZBTB9, ZC3H12A, ZC3H12B, ZC3H18, ZC3H7B, ZC4H2, ZCCHC13, ZCCHC3, ZCCHC7, ZDBF2, ZEB2, ZFC3H1, ZFP36L1, ZFP62, ZFPL1, ZFPM2, ZG16, ZHX2, ZIC1, ZIC3, ZMAT4, ZMIZ1, ZNF133, ZNF143, ZNF177, ZNF181, ZNF205, ZNF208, ZNF226, ZNF254, ZNF273, ZNF343, ZNF366, ZNF407, ZNF414, ZNF428, ZNF442, ZNF45, ZNF451, ZNF474, ZNF48, ZNF491, ZNF493, ZNF510, ZNF517, ZNF528, ZNF552, ZNF558, ZNF559-ZNF177, ZNF587, ZNF597, ZNF615, ZNF621, ZNF630, ZNF670, ZNF7, ZNF708, ZNF711, ZNF726, ZNF732, ZNF763, ZNF778, ZNF784, ZNF785, ZNF804A, ZNF816, ZNF835, ZNF841, ZNF85, ZNF853, ZNF875, ZNG1A, ZNHIT1, ZRANB2, ZSCAN22, ZSCAN25, ZSCAN5A, ZSWIM2, ZSWIM5, ZSWIM7, ZWILCH, ZZEF1
